Paper: PMC12701999
Source: Rummagene, which extracts columns of genes from supplementary tables. Genes are given as human symbols even where the study used another organism, and not in the table's order.

Column: mmc2.xlsx-CLL1_15RF_RVA_dual_anal-Unnamed_40
Genes (35): ZNF469, SMAD2, FGFR2, COL11A1, KCNT2, STK32B, SMG6, CLDN10, UTRN, FBXO36, ANK2, MUSK, NCAM2, PARD3B, NR2F1, GAS2, PARD3, LNPEP, ZNF624, KSR1, ZSWIM5, TCF12, WAPL, USP37, GRID2, PDE10A, ITPR2, DNAI2, MECOM, MTUS1, TRAPPC8, L2HGDH, SRSF3, FRAS1, TSC22D2

Column: mmc2.xlsx-CLL1_15RF_RVA_dual_anal-Unnamed_41
Genes (25): UROD, CYTL1, INTS13, JAKMIP2, CCDC144A, NWD2, RNF125, UBE2B, NRP2, TRIP12, MRPL1, LPAR1, LARP7, PDE10A, GRID1, ATE1, ERAP2, CNOT9, DZIP1, SOS2, ZBTB7C, ZFPM1, TTYH2, CTTNBP2NL, FANCF

Column: mmc2.xlsx-aMesothelin_transp_RVA_dual_ana-Unnamed_40
Genes (9): BTBD9, RNF19A, MYO9A, EEF2K, TULP4, AIG1, PCDH11X, ANK2, ZNF611

Column: mmc2.xlsx-aMesothelin_transp_RVA_dual_ana-Unnamed_41
Genes (7): DSEL, TMEM181, NR2E3, POLR3E, ZNF600, LARP7, PABPC5

Column: mmc2.xlsx-CD123_Lenti_iPSC_RVA_dual_anal-Unnamed_40
Genes (81): RCAN3, ZMYM2, PLXDC2, COQ10B, RPAP3, PAPPA2, CREBBP, ARHGAP24, SPAG16, GOLM2, NECAB1, IQCE, PCLO, ELMO1, SLIT3, KIAA1217, PTPRZ1, TXLNG, MAP2K4, PDE1A, ARID4A, CFAP251, FGF23, SCAI, C1orf87, USP14, CNTNAP4, TG, EBF2, PAX3, FOXN3, MACROD2, LDAH, ZNF281, DNAH12, LYPD6, PKHD1, CASK, CEP41, NCOA1, SNX24, CA10, GPHRB, ST6GALNAC3, MYO5C, ANKFN1, TCF4, RTN4, PREX2, ANK2, NFIB, VDAC1, ARID5B, PPP4R3A, SH3KBP1, KIF6, LRRTM4, DCAF5, L1TD1, PRKD3, SLC4A5, SMC6, WSCD2, FRS2, LMO7, AEBP2, CSMD1, HLCS, MLLT1, DTNA, EBF1, ITPR1, LMBR1, CPED1, GABRR3, NUF2, PABIR3, MSL3B, AAR2, CCDC39, ASIC2

Column: mmc2.xlsx-CD123_Lenti_iPSC_RVA_dual_anal-Unnamed_41
Genes (68): GDF7, ZGRF1, HSPD1, LAMP3, TTC14, SIM2, WNT16, RIOX2, CABCOCO1, NOG, PATJ, ACER1, PPP2R2A, SYAP1, THOC1, ZMYM5, MYO5A, BRAT1, PTRHD1, SEPHS2, FRMD5, PDE12, ALG13, TIGAR, AGPS, HJURP, MAPRE2, VSNL1, RNF32, FRK, MOSPD1, GJA8, EML6, BCLAF3, EPB41L1, SPDYC, CYP2J2, POGLUT2, TCF7, LARP7, BCL7A, ASTN1, GOLGA1, CYLC2, CMKLR1, SEMA3E, VWC2L, SSC4D, SPACA3, CHRNA3, PLEKHA5, PPP1R1C, C8orf88, MALRD1, GPR82, SEL1L2, FER1L6, DCTN1, AASS, PPIC, LMO2, CPA6, PHF20L1, DAAM2, CATSPERB, ZDHHC21, ASB6, RGS5

Column: mmc2.xlsx-CLL1_Lenti_RVA_dual_anal-Unnamed_40
Genes (42): SOX6, CSNK1G1, TENM2, TCF7L1, DOCK2, TRPM6, GABRA1, ACACB, SNRK, MARCHF6, FLVCR1, LPP, DUT, IFT74, SFSWAP, UNC5C, LRRC1, GPX7, NUP35, SESN3, ITPR2, RASSF3, CUX1, MFF, METTL4, UBQLN1, CEP112, PLLP, MKX, COL4A2, AGAP1, NFIA, ME3, PHF21A, DMD, PHACTR2, SLC39A7, GP9, HIVEP2, FOXP1, DDX4, KALRN
